Paper: PMC9561678 (part 2 of 2)
Source: Rummagene, which extracts columns of genes from supplementary tables. Genes are given as human symbols even where the study used another organism, and not in the table's order.

Column: 41419_2022_5315_MOESM4_ESM.xlsx-Sheet1-NC_vs_NC_Ara-c
Caption: Supplementary Table S7
Genes (322): ONECUT2, CYRIA, MUC1, ACSBG1, GATA1, RUMY3, MAIP1, SLC30A6, TIMM8B, ISYNA1, PCDHGA11, BIRC5, QRICH2, MTAP, PCDHGA10, STK4, ATXN7, TMEM158, GAGE12C, PNMT, ADGRE2, FOSB, HFE, GXYLT1, QKI, RHOH, DDIT3, SH3BGR, USP53, SYK, MEI1, BBC3, BCL2, VPS33B, ZMAT3, SMYD3, ATG5, CDH23, TTLL3, ZNF778, CMTM7, ARPC4-TTLL3, EPS8L3, GALNT16, MFAP3, GOLT1B, C8G, ARFIP1, LIPT1, TRIM29, ATF3, KBTBD8, MON1B, WDR20, SLC39A1, CTRL, UPK3BL1, EHD1, XPA, FOXM1, RPL36A-HNRNPH2, NUDT16L1, OXSM, SH2D3C, NBPF10, NREP, DEGS2, CACNA2D2, NRG2, RASGRP4, TBC1D3E, SNORC, HPGDS, CPAMD8, NEURL2, YPEL3, C4orf36, FAM133B, THBD, GAGE1, DNAL1, ST3GAL5, IQCK, AGO1, HEXIM2, FRS2, ITGB3, THAP9, CALB1, MAL, IFT56, RAB43, ARMC7, MET, MSANTD2, CD164, AK8, TMEM198, RGL4, ZNF672, PLA2G4B, CLCN6, CHRAC1, MYEOV, ZNF420, CRB2, MMP11, ZFP1, PRSS57, CPEB4, APOL3, C18orf32, COL9A2, ZNF25, RRM2, NAT14, MAFB, TBC1D5, STIMATE-MUSTN1, HDAC8, TMC5, ANKHD1, CLIC6, ZNF841, CAV2, ITGB4, LIME1, P2RX5, SUV39H2, ZNF177, RAD54B, ZNF26, TLCD4-RWDD3, SLC35G1, LRRC8D, NOS3, CANT1, ZNF133, COBLL1, HSD3B7, HIC2, NPIPB4, GET1-SH3BGR, GPRC5B, PMM2, BAX, TRAF4, TDG, PEX2, RHNO1, NPIPA1, ABCG1, FBXL7, DES, MATR3, SERPINF2, MAPK14, FAM178B, CFAP263, FAM169A, ZC3H10, IL6, ISY1-RAB43, BRD10, TP53, ZHX3, BAD, MGAT5, LRRC8E, RSPH9, GPR85, TTPAL, OTUD6B, PDZK1IP1, PNMA2, DCHS1, UBE2B, ZDHHC20, HSD17B14, KCTD20, SKA1, KCTD10, CIITA, JRK, JMJD7-PLA2G4B, PTEN, CYP2S1, ARMCX5, ITGB7, TBC1D3G, ALOX5, CYP2J2, IFNAR2-IL10RB, LDHD, NYAP1, MIEF2, SEMA6A, ZNF530, CCDC51, WDR6, C3orf52, SEC16B, SYTL4, NOTCH3, ACACB, HBZ, ZNF562, CRCP, PKLR, EGFL8, CCDC92, MADD, LCN2, PFKFB3, DHCR24, SHOX2, MBNL3, ITGAL, MTARC1, SPTA1, ZBTB38, ZBTB1, TLDC2, MANSC1, GBGT1, MAP3K13, GATD3, TWNK, JPH4, PPIL6, TREX2, SPC24, IFFO2, MYC, BCL2L2, CES1, EGLN2, MLEC, PSME3, GLRX, HAUS2, HNRNPF, FKRP, GPSM3, ZNF580, APOL1, COX6B2, RNF4, BLOC1S6, DDIT4, SHOC2, MAGED4, DBNDD1, MDFI, GMEB2, NUBP2, PDP2, CACNB3, SNURF, RNASE1, NHLRC4, ZNF445, GET1, PWP2, LIMS1, FGF13, BRIP1, GAGE12E, PCOLCE, FAM131C, ZNF354B, STK26, RPL17-C18orf32, SPI1, IL40, FSBP, IRF9, EPSTI1, SLC25A30, NRSN2, SNCG, UBE2Z, NAMPT, AMIGO3, C5AR1, FOS, ZNF264, ABHD14A-ACY1, ZNF808, TPSG1, GLUL, RAB4B, ASAP2, IGFLR1, CREB5, MEAK7, GPT, SEMA6B, HNRNPH2, SAXO4, YTHDF2, WNT7A, BCL2L11, ZNF587, KCNQ4, ZNF7, CMTM3, RNLS, ATAD3C, SULT1A3, TBX19, RAB38, PCDHB2, IL4R, LDAH, PTGES3L-AARSD1, STX16, SPTB, C19orf81, RTN3, ARPP21, SERPINB8

Column: 41419_2022_5315_MOESM4_ESM.xlsx-Sheet1-Unnamed_31
Caption: Supplementary Table S7
Genes (322): ZFP1, RAD54B, ARMCX5, DES, LCN2, MFAP3, NOTCH3, MDFI, NOS3, QRICH2, IFT56, TMEM158, EPS8L3, ZNF354B, CRCP, KCTD10, ZNF778, TWNK, MON1B, MSANTD2, WDR20, DDIT3, TRIM29, ACSBG1, TBX19, FOS, COX6B2, IRF9, RAB43, PNMA2, CLCN6, RHNO1, SYK, CYRIA, GBGT1, TBC1D3E, OTUD6B, TIMM8B, ZNF26, IQCK, ZNF808, SUV39H2, MICOS10-NBL1, CACNA2D2, BAD, GAGE12E, FOSB, RTN3, LDHD, EHD1, JPH4, STK4, GET1, STX16, QKI, THBD, MGAT5, PFKFB3, ZNF133, ZC3H10, RASGRP4, GATA1, BBC3, DCHS1, ALOX5, SNCG, BLOC1S6, MIEF2, CYP2S1, HNRNPH2, GPR85, ZBTB38, SEMA6B, ZBTB1, SLC30A6, ZNF25, EGLN2, CLIC6, UPK3BL1, UBE2B, CFAP263, HAUS2, RUMY3, ZNF7, PCDHGA10, TTLL3, C4orf36, HIC2, PEX2, LRRC8D, KBTBD8, AMIGO3, ISYNA1, MANSC1, CIITA, ACACB, RNLS, TLCD4-RWDD3, CDH23, TLDC2, TRAF4, ARPC4-TTLL3, ZNF420, AK8, IL4R, GPT, NPIPB4, APOL3, PCDHB2, HNRNPF, GATD3, ZNF264, MAPK14, SPTB, TBC1D5, SNORC, MAL, SAXO4, CREB5, MAFB, ABHD14A-ACY1, MMP11, SULT1A3, ANKHD1, GALNT16, MYEOV, LIPT1, COBLL1, SPTA1, RRM2, SEMA6A, NAT14, HSD3B7, PTEN, ASAP2, SKA1, ZNF445, FSBP, ONECUT2, MEAK7, AGO1, FAM133B, SHOX2, RPL36A-HNRNPH2, SNURF, NUBP2, OXSM, XPA, PCOLCE, SPC24, MYC, JRK, FOXM1, ISY1-RAB43, BCL2L11, PNMT, DNAL1, C18orf32, JMJD7-PLA2G4B, C8G, ZMAT3, RGL4, NBPF10, CCDC51, ZNF177, CRB2, MAIP1, CPAMD8, SMYD3, GXYLT1, ZNF562, UBE2Z, CES1, MADD, SH3BGR, PRSS57, SLC25A30, NREP, ARPP21, CYP2J2, PKLR, LIME1, CMTM7, FGF13, TBC1D3G, RNASE1, SIGLEC5, PDP2, SERPINB8, MAP3K13, TP53, TTPAL, FAM178B, ZNF530, CMTM3, SPI1, RNF4, MAGED4, CD164, TDG, ZNF580, VPS33B, ITGB7, GMEB2, APOL1, ZHX3, GAGE1, CPEB4, NHLRC4, ARFIP1, SEC16B, USP53, BAX, KCNQ4, FBXL7, EPSTI1, C3orf52, SYTL4, PWP2, ARMC7, PLA2G4B, GET1-SH3BGR, SH2D3C, LDAH, TMEM198, MBNL3, YTHDF2, LIMS1, RHOH, C19orf81, PPIL6, MTAP, NAMPT, HBZ, BCL2, GPRC5B, EGFL8, PTGES3L-AARSD1, BRD10, DHCR24, FRS2, RAB38, CACNB3, CTRL, ABCG1, HDAC8, BRIP1, PSME3, GOLT1B, ATAD3C, NYAP1, FAM169A, SLC35G1, CCDC92, SLC39A1, GLRX, MEI1, STIMATE-MUSTN1, NRG2, NRSN2, ZDHHC20, MET, MLEC, ITGB3, ZNF841, ITGB4, ATF3, LRRC8E, KCTD20, MATR3, IFFO2, ADGRE2, BIRC5, C5AR1, STK26, CANT1, THAP9, BCL2L2, CHRAC1, WNT7A, P2RX5, GAGE12C, IL6, TMC5, FKRP, NUDT16L1, COL9A2, MUC1, HPGDS, FAM131C, SHOC2, ATXN7, IL40, RSPH9, HFE, IGFLR1, NPIPA1, PDZK1IP1, YPEL3, HEXIM2, RPL17-C18orf32, TREX2, PCDHGA11, GLUL, DBNDD1, RAB4B, SERPINF2, ITGAL, CAV2, TPSG1, DEGS2, ZNF587, WDR6, DDIT4, HSD17B14, CALB1, PMM2, ST3GAL5, ATG5, NEURL2, GPSM3, ZNF672

Column: 41419_2022_5315_MOESM4_ESM.xlsx-Sheet1-NC_Ara-c_vs_c-Mpl-del_Ara-c
Caption: Supplementary Table S7
Genes (705): CCSER1, CA4, ESRP1, GPR137, MIIP, COLQ, RGL4, SCPEP1, NPTX1, SCARF1, APLNR, STX16, NQO1, FAM222A, ABLIM3, PIK3AP1, TSC22D1, EZH1, CD164, ST20-MTHFS, RNLS, FAM178B, ABCB6, GATA1, ABHD14A-ACY1, TRAF4, PRRG1, RHCE, TOR3A, SDC2, IHH, BIVM-ERCC5, SNURF, PWP2, HIGD1A, TSPAN18, TMEM198, ADGRG6, CADPS2, LDLRAD2, CAV2, NKPD1, CSF2RB, RBM47, ULK4, FKRP, THBD, AGO1, YTHDF3, PLA2G6, ZNF467, IST1, RTN3, MAP10, TCF7L2, C4orf36, ALS2CL, TIGD6, ADCYAP1, CDC14A, ATF3, RAPGEF2, CILP, SMARCD3, ADGRE2, P4HA2, SHOC2, STYK1, ADAMTSL4, RNF213, WNT11, CFAP298-TCP10L, CA1, TREX2, ZC3H11A, DHRS3, ALOX5, FBXL7, TRDN, CHPF, PPM1M, NGFR, LUM, C18orf32, PIK3C2B, HBE1, PLXNA4, KBTBD7, HSD3B7, PTEN, RBMY1A1, SPRR2A, FRS2, ALDH3B1, STAP1, AQP1, ATP2A3, GOLGA8O, AKR1C1, NUBP2, RASIP1, ZNF133, GJB5, DDX60, UNC13A, CD38, FBN1, CAND2, DOK3, BAIAP2L2, TXNIP, PIM1, GNS, HDAC8, NPIPB4, MET, PANX2, ZSWIM5, IL10RA, LCP2, SEMA6A, PTPRS, PDE2A, METTL25, SENP3, ALG11, ARMH1, PAQR5, LSM12, MAOA, SERPINF2, TBC1D10C, RNF144A, FPR3, POLR3G, SUCNR1, ZNF569, JAZF1, MATR3, TSPAN7, NMRK1, PLAAT3, STC1, TTC14, FOSB, CREB5, SLAMF7, ONECUT2, LRATD1, CHST14, MTNAP1, SACK1F, CPA3, CPLX1, SOX13, MAFG, ANGPT2, GPR161, KYNU, APOBR, DSE, HES1, ZBED6, CD3D, MEI1, SHANK3, CENPE, VAMP5, NPTXR, CLVS2, SLC45A3, CFHR3, TTC39A, RPL17-C18orf32, PLCH1, SLA2, SIGLEC14, SH3BGR, SEMA3C, ITGB1BP2, TMEM132A, GLI2, MEF2C, EIF5, IQSEC3, ELF3, MIEF2, ZNF419, CALM3, ATG5, PITPNC1, PIK3R6, PPP1R14C, RAG2, AQP10, PGAP2, TTC9, IL2RB, CDKN1C, CTRL, ELAPOR2, SAMD4A, GABRA2, MDGA1, TMEM233, GABRE, ARF4, BIN1, ULBP1, DNM1, RXFP1, VAMP7, GCSAML, SPTB, BAX, SOX6, PTPRJ, RBMY1B, OSGIN1, TESPA1, F2RL1, MTHFS, ADORA2A, CCDC92, FBXO44, CHD5, QRFP, ZBTB1, COXFA4L2, SYTL3, BIRC5, JPH4, DNAI4, TMEM170B, ANXA2R, IQCK, RELN, ACSBG1, CASTOR1, ZNF248, RAPGEF3, SMAP2, BLOC1S6, SEMA6B, GNA14, IGFL2, CTSG, ZNF74, RFX7, RBM41, SLC22A17, SLAMF6, MAP7D2, SPOCK2, TRAF3IP3, GZMA, ARAP3, TBC1D3G, CCNE2, TOMM6, EIF2S3B, SDC1, TRIM45, RAB44, ZNF589, PRNP, QRICH2, NR4A1, UNC5B, PLAU, ALDH1A2, ZNF583, SCN9A, FCGR2B, GPAT2, MYC, ZNF497, SCUBE1, LTC4S, ARHGAP27, MTAP, NEURL1B, CD79B, CES1, PRG2, LRRC75A, PHLDA1, C5AR2, RHD, ZNF7, SLC22A4, RHEX, H3C4, RGS2, ANAPC11, EEPD1, HAUS2, TMC5, NUDT4, SKOR1, AGMO, NRP1, PARD6B, LASP1, STAC3, ACACB, IL13RA1, CORO7-PAM16, PRR5, EDDM13, PIK3IP1, LMBRD2, UBL3, PLVAP, CLDND2, ADAMTS17, GIPC3, SYT17, PRKCE, SSR1, EXOC3L2, ADGRB2, SESN3, FCER1A, DNAH8, FCER1G, ZNF587, LAT2, CASP10, TPM1, RCSD1, FOXC1, ARMCX4, CD36, DDN, KHK, IFNAR2-IL10RB, TDO2, MUC1, NOS3, TRIM29, TP53, POC1B-GALNT4, CA2, NGEF, KIAA1614, ACKR1, DACH2, ENDOD1, PAPPA2, C2orf81, PNMA2, UPK3BL1, RAB4B, DDIT4, SYNE3, IL6R, GLRX, MAOB, ITGB3, LGALS12, TPSG1, MYO10, A4GALT, MTHFD2L, RAB5C, OLFML3, DRC7, DOCK8, GET1-SH3BGR, ZNF222, HCST, CLIC6, C1orf226, TRHDE, RBMY1J, THAP9, CRYBB2, ZNF641, RYR2, ZNF492, VAV3, IL5RA, GP1BB, CRY2, SPICE1, GJA4, GPR35, FGFRL1, CLCN6, IRAG1, GALM, GLIS2, COL5A2, VAPB, MRPL49, XK, GGT1, EGLN1, CD80, MCC, CTSW, ZNF268, ZC3H10, F2R, NMU, SLC10A7, SAMD12, SELENOF, EGFL8, GOLGA8N, AMIGO3, TLCD4-RWDD3, PKIA, SOSTDC1, FLT3LG, AKAP12, OLFM1, SNPH, PLPP3, SMAD6, CCDC51, CEBPA, IKZF2, ADAMTS14, OSTM1, TMEM273, B4GALT6, GALNT16, KCTD20, CLDND1, BCL2, GLUL, LDAH, ACHE, MON1B, SUOX, SSBP2, ACOT1, NEIL3, OSR1, CYP4F22, FOSL2, SYTL4, RAB11FIP1, STRN3, CPED1, MYEOV, GRAP2, IL33R, TIFA, CALM1, LARP6, SPTA1, CASD1, PEAR1, SPIN2B, CXCL8, AQP3, TMEM187, MAPK8IP1, ZNF180, UBASH3B, SCAMP5, FKTN, ITGAM, SLC6A9, SPNS2, GJC2, NPIPA1, ZNF185, METTL14, ZNF562, MISP3, SYNJ1, NAMPT, GAPT, ZNF264, ZNF135, RWDD3, RAMACL, THEMIS2, CACNA1D, CDH1, NBPF9, CYP26A1, TPSB2, ZNF585B, CCL23, LRRC8C, SMYD3, ANPEP, ZNF23, SOWAHA, KIF14, JMJD4, PMP22, SPON1, MRC2, RRAD, LIMD2, CXCR1, TRIM67, SIX1, CALCB, SPI1, KIF21B, ARFGAP1, ANGPTL4, NUDT16L1, GADD45B, TNS4, FAT3, SERPINF1, BTK, ACAD11, ADGRG3, ISM1, SPRR2D, ASPH, HYPK, TWNK, IL21R, JUN, EHD1, SELENOM, SVOPL, PEX2, C5AR1, PFKFB3, AK8, IL1RAP, MDFI, BBC3, CCL2, ACTC1, VSIR, DENND3, MCF2L, TNFRSF19, DIXDC1, PLA2G4B, S1PR1, STRIP2, CANT1, ENPP3, BIVM, ITGAL, MADD, CRB2, NME7, CST7, UTRN, DGKH, CRIP2, WBP4, RHNO1, ESYT1, PIGA, DNAAF3, RASSF2, FZD7, RGS9BP, ESPNL, EPM2AIP1, SLC10A5, VWA5A, ZNF619, NKG7, GPRC5C, PDLIM2, CIITA, ZNF48, KCNE3, ZNF41, ZNF140, HAVCR2, PCDH10, CNKSR3, TBXA2R, CTNNAL1, C3orf52, CD24, ITLN1, DNAJC13, MED12L, PCDHGA10, WNT2B, GAGE12E, ESR2, AMPD3, SOS2, RBMY1D, THBS1, CDKN2C, CDH11, CASZ1, BAD, TBC1D5, VASP, PRICKLE4, HNRNPH2, CLEC2D, LIPT2, COMMD5, TMEM145, COL23A1, SLC11A1, MYO16, ABHD15, ZNF14, SLAMF9, RASGRP4, FBXO3, ZNF223, TFEC, BRCC3, P2RX5, SNCG, NR0B1, POU2F2, AFF2, MAGI1, IL4R, ZBTB32, ARHGEF6, LTK, FRY, PCDHGA11, ARHGAP44, PPM1L, JRK, CCL3L3, SACK1A, ACKR2, ZNF730, HNF4G, ZNF611, NAIP, ERCC5, MINDY4, TRIM23, CELF2, IL9R, MEAK7, ERFE, RUNX2, ZNG1F, TMEM74, SOCS6, ACVR1B, HPGDS, SYK, PLAAT4, ARHGAP30, PCDHGC3, ZNF875, SOWAHC, SHISA5, DDIT3, STK4, FOS, ACAP1, EPHA5, ADAMTS9, ITGBL1, MAL, AGPAT4, IL2RG, SOS1, ZHX3, ZFP42, CCNJ, KCNJ12, PKLR, ADGRG1, IGFBP6, CFAP263, JMJD7-PLA2G4B, CYP26B1, CCR4, APOL4, MSANTD2, SGTB, PCED1B, STAB1, TMSB15A, ASGR1, BIN2, ZEB2, KIT, FNDC10, AHNAK, LDHD, TNFRSF9, IL2RA, GPT, HIPK1, CARMIL2, STRADB, RGS6, ANKRD33B, ID2, SLC30A3, ZBTB8A

Column: 41419_2022_5315_MOESM4_ESM.xlsx-Sheet1-Unnamed_41
Caption: Supplementary Table S7
Genes (710): SPIN2B, PIK3AP1, TLCD4-RWDD3, PCDHGA10, ZBTB32, FBXO3, CTSW, SYK, HAVCR2, PAPPA2, NUBP2, SENP3, TRIM45, NAIP, NUDT4, RWDD3, ABLIM3, SDC1, ADGRE2, XK, IL33R, MAP7D2, ITGBL1, C5AR1, MEAK7, ZNF467, GLRX, PANX2, SLC6A9, FAM178B, PTPRJ, H2AC18, QRICH2, LCP2, JUN, BBC3, ARF4, ZNF583, ZC3H10, PEX2, ZNF7, TNS4, NGFR, THEMIS2, GP1BB, JAZF1, SACK1F, ADORA2A, IL13RA1, STAP1, ALS2CL, IL5RA, NUDT16L1, SPOCK2, PARD6B, EGFL8, SOS1, ZNF140, NPTX1, NOS3, ZNF875, BCL2, SERPINF1, MET, MCF2L, RAPGEF2, SLC22A17, PRNP, GPT, GOLGA8N, CADPS2, HBE1, BIRC5, IL2RB, CDH1, CCL2, CHPF, LTK, ONECUT2, RASSF2, CLVS2, ITLN1, IGFL2, TMEM170B, LASP1, ADAMTS17, ANGPTL4, FGFRL1, GLUL, DHRS3, CLDND1, ANXA2R, BLOC1S6, TMEM74, AK8, C3orf52, ZSWIM5, PTEN, CALM3, TRDN, METTL14, CNKSR3, SHANK3, DRC7, CST7, MCC, CPLX1, STAC3, PLXNA4, IL6R, ZFP42, CCL3L1, SHOC2, RBMY1B, AKR1C1, ZBTB8A, PLA2G6, ZNF14, NKPD1, ST20-MTHFS, ITGB3, UBASH3B, CCSER1, ACAD11, RXFP1, ARHGAP30, SDC2, SIGLEC14, ZNF492, ITGB1BP2, ENPP3, BIVM, FRY, IST1, ID2, LIPT2, GPR137, PLA2G4B, ZNF185, CES1, CAND2, NR0B1, TBC1D10C, AQP10, FOS, HIPK1, MAP10, SPRR2D, PIGA, ATP2A3, ESRP1, MON1B, PCDHGC3, ADAMTSL4, SAMD4A, GET1-SH3BGR, YTHDF3, VWA5A, GIPC3, SOCS6, PIM1, RAB4B, NMRK1, AGPAT4, ASGR1, TNFRSF9, GPR161, ZBED6, NEIL3, IL4R, COMMD5, CASP10, RRAD, ACOT1, ZNF589, ADAMTS14, LARP6, COLQ, SLC45A3, HNF4G, SCAMP5, CFAP263, CLIC6, MAGI1, RYR2, RHD, KIF21B, FBN1, MTHFD2L, DDIT3, ULK4, MIEF2, PRRG1, TRHDE, OLFM1, MATR3, KHK, NR4A1, ACHE, IQCK, THBD, SYNE3, SGTB, CA2, SPON1, TREX2, TMEM233, CFHR3, CDC14A, EPHA5, SPI1, STAB1, CRB2, FCER1G, ZNF48, NQO1, LRRC8C, STYK1, RASGRP4, NPIPB3, APLNR, OLFML3, SMARCD3, ARAP3, TCF7L2, VASP, CREB5, VSIR, CHST14, ZEB2, KCNJ12, SLAMF6, PTPRS, BIVM-ERCC5, ACAP1, HIGD1A, ZNF268, CCDC51, FAM222A, CD38, RUNX2, NMU, CASZ1, MTAP, SPTA1, TMEM132A, AFF2, AQP1, MDFI, RASIP1, MEF2C, ZNF619, ITGAM, TOR3A, TNFRSF19, PFKFB3, RGS6, DNAI4, CELF2, ACTC1, SOS2, MED12L, HAUS2, FKRP, GABRE, BAIAP2L2, EIF2S3B, C1orf226, CD36, CALCB, NKG7, ZNF611, RBMY1J, TRIM29, CYP26B1, ADGRG1, PNMA2, GATA1, STRN3, SPNS2, JMJD7-PLA2G4B, MTHFS, PLAAT3, FKTN, THBS1, CD79B, C18orf32, STRIP2, CPA3, CPED1, SELENOM, WNT11, CRY2, TP53, TXNIP, IGFBP6, BAX, TRIM23, SEMA6A, SNCG, PLAAT4, STK4, LDHD, STRADB, DDIT4, ARHGAP44, VAMP7, WBP4, MICOS10-NBL1, UPK3BL1, MUC1, RFX7, SCUBE1, ATF3, GNA14, MYEOV, F2R, PALM2AKAP2, PIK3IP1, METTL25, OSR1, CD164, PLVAP, HDAC8, ACKR2, TMC5, UNC5B, MYC, CLEC2D, PLAU, ITGAL, ARHGEF6, C4orf36, MSANTD2, CRIP2, ZNF222, TRIM67, ELAPOR2, COXFA4L2, ALOX5, ANPEP, ANAPC11, GJB5, KYNU, PPM1L, RPL17-C18orf32, SCN9A, GPR35, LDAH, IQSEC3, ZNF497, TBXA2R, ESYT1, IL21R, JPH4, A4GALT, LUM, ARMCX4, CFAP298-TCP10L, CYP4F22, BAD, EGLN1, SOSTDC1, GOLGA8O, AMPD3, RAB11FIP1, SSR1, SNURF, PKLR, SCPEP1, ZC3H11A, POC1B-GALNT4, IL1RAP, ACVR1B, CD80, CCL23, ESPNL, PCDH10, JRK, TBC1D5, POLR3G, RGS9BP, DDX60, ADGRG6, BORCS8-MEF2B, CLDND2, CD3D, GABRA2, H3C4, ALG11, C5AR2, AQP3, RHEX, OSTM1, ACKR1, PDE2A, HCST, DGKH, BIN2, SMAP2, EEPD1, IL2RA, RELN, ENDOD1, VAV3, NAMPT, DNM1, SLA2, SPTB, CASTOR1, TTC9, SNPH, CXCR1, SLC30A3, ESR2, POU2F2, CTSG, HES1, LMBRD2, SLC10A7, FCGR2B, P4HA2, EDDM13, MIIP, LDLRAD2, S1PR1, DIXDC1, SLC11A1, PHLDA1, CANT1, RBM41, PAQR5, ZBTB1, TIGD6, RBMY1D, TDO2, MAFG, CASD1, RNF144A, IRAG1, FBXL7, RBM47, LRATD1, GJC2, ZNF135, FPR3, F2RL1, SYT17, AGO1, ARFGAP1, NBPF9, CENPE, MYO10, ULBP1, GLIS2, FLT3LG, COL23A1, RHNO1, PMP22, GADD45B, SH3BGR, NEURL1B, PLPP3, PPP1R14C, PRG2, SHISA5, LAT2, TMEM187, MRC2, SUOX, CHD5, TFEC, MEI1, FOXC1, SIGLEC5, TRAF4, SEMA3C, IKZF2, RCSD1, SACK1A, MINDY4, TRAF3IP3, TPSB2, ADGRB2, KCNE3, ZNF569, SESN3, RHCE, MTNAP1, CTNNAL1, DDN, ZNF641, MAOB, PCDHGA11, EIF5, LTC4S, DNAAF3, TPM1, CCNJ, ERCC5, SUCNR1, ANGPT2, SAMD12, CAV2, RAB5C, CDKN1C, CCNE2, CDKN2C, ZNF587, PIK3R6, CA4, ARMH1, RBMY1A1, GALM, PDLIM2, TMEM273, BRCC3, FBXO44, P2RX5, SLAMF9, ZNF180, TIFA, CRYBB2, MISP3, CCDC92, WNT2B, ZNF419, CA1, PITPNC1, BTK, RTN3, OSGIN1, GALNT16, TMSB15A, SMYD3, FCER1A, ZNF585B, RNF213, ADCYAP1, SERPINF2, HSD3B7, ZNF74, SYNJ1, JMJD4, PGAP2, PCED1B, C2orf81, KCTD20, DACH2, SVOPL, ADAMTS9, NME7, PRKCE, UTRN, ZNF223, TSC22D1, GLI2, FNDC10, ZNF562, PLCH1, ADGRG3, ANKRD33B, CTRL, CIITA, TESPA1, MADD, LIMD2, GAGE12E, NPTXR, HYPK, CACNA1D, TSPAN18, ABHD15, SLC10A5, ZNF264, THAP9, KIF14, GCSAML, RAMACL, FAT3, CILP, ATG5, SSBP2, FRS2, EHD1, GRAP2, SPRR2A, PIK3C2B, ACSBG1, DNAJC13, ZNG1F, SCARF1, APOBR, ABCB6, TBC1D3G, CCR4, LSM12, SLAMF7, IL9R, ZHX3, AMIGO3, STX16, ACACB, ISM1, EPM2AIP1, ABHD14A-ACY1, NPIPB4, MAOA, PRICKLE4, CXCL8, CEBPA, ZNF248, EZH1, RAG2, IHH, RNLS, AGMO, SOX13, LRRC75A, GPRC5C, TWNK, CALM1, CD24, HPGDS, TPSG1, KBTBD7, BIN1, COL5A2, CARMIL2, APOL4, DNAH8, MAPK8IP1, PPM1M, AKAP12, PWP2, CSF2RB, IL2RG, DENND3, TSPAN7, ZNF23, KIAA1614, FOSL2, EXOC3L2, UBL3, GPAT2, DOK3, DSE, GGT1, CORO7-PAM16, SMAD6, RGL4, SLC22A4, B4GALT6, SOX6, ERFE, PRR5, PKIA, MDGA1, ZNF133, TMEM145, RAB44, FZD7, AHNAK, RAPGEF3, CDH11, ARHGAP27, SOWAHA, MYO16, VAMP5, ASPH, LGALS12, GJA4, ELF3, GAPT, TMEM198, NRP1, MRPL49, IL10RA, SEMA6B, NGEF, TOMM6, SYTL4, DOCK8, QRFP, SYTL3, UNC13A, HNRNPH2, SELENOF, GNS, RGS2, SKOR1, NPIPA1, GZMA, FOSB, VAPB, ALDH3B1, ZNF730, ALDH1A2, TTC14, STC1, MAL, SPICE1, ZNF41, SOWAHC, TTC39A, CLCN6, CYP26A1, PEAR1, SIX1, KIT

Column: 41419_2022_5315_MOESM3_ESM.xlsx-Sheet1-ENSEMBL; 41419_2022_5315_MOESM3_ESM.xlsx-Sheet1-SYMBOL
Caption: |log2FC|>1 and p < 0.05. The list of identified DEGs was summarized in Table **S4**  Supplementary Table S4
Genes (435): TRIM29, TIMP3, PTGDS, FAT4, CLEC9A, OR2L13, ZNF503, CYB5R2, TSPAN6, NCKAP1, COL16A1, HMCN1, IL22RA2, XDH, TMEM121, ANXA8L1, IL31RA, RASAL1, ZNF676, DOK6, SERPINB8, PYDC1, POPDC1, AKR1C8, PAWR, AMHR2, SORBS1, RIMBP2, OSBPL6, ESAM, TAL1, HPSE2, GNA14, RNASE3, IRF8, PTGDR2, ARSF, HNMT, ONECUT2, CTSV, DNM3, GGT6, TP73, IFITM1, PRKD1, CSTA, SYBU, SLC5A5, CFAP61, SHANK2, ABCC8, MLXIPL, SH3BGRL2, FA2H, EEF1A2, PPP1R27, FIMP1, IRX5, LAMA5, NHS, PRKG2, GRIK4, NEK10, SLC8A3, PCDH15, CD164L2, TEKT2, LBP, LGI2, PLA2G2F, KCNT2, CXCL2, ICAM5, ZNF804B, SAMHD1, XIRP2, GFRA3, COL26A1, ENTHD1, RGS6, STS, OR2L3, PARD3B, SYT17, CIROZ, TMEM121B, MSLN, POU4F1, OR51B4, APOC2, LCA5, LIMCH1, PPARGC1A, LGALSL, CNRIP1, FRAS1, ITGA9, TTC22, PDPN, LAMP5, UPK3A, ASIC4, CFI, TNN, ITGA7, CSF1, NETO1, EPOR, ADCY1, CTTN, KBTBD12, ST6GAL2, TPO, DIPK1B, CATSPERB, CRHBP, PDZRN4, PREX2, TNR, SIX3, EGFL6, P2RY2, GUCY1B1, FBP1, SCPEP1, RASL12, LY6G6F-LY6G6D, SERPINB2, SDR42E1, ALOX5AP, PHLDA2, NKX3-2, DGKK, ACSM4, SH3RF2, HDAC9, MT1E, TRIM36, MFAP3L, CHAT, IL17RA, ULBP2, PTGFRN, PLAAT5, CALHM5, MLLT3, GRIN1, KRT2, GPR34, SPOCK1, BCL2L10, GABRE, MYT1L, RNASE6, SCUBE1, THRB, OTOA, SCAND3, DLX4, PRR16, PDE3A, KCNE5, SLC12A3, LRTM2, SLC26A9, GALNT15, FAM221B, ITLN1, ELOVL7, NWD1, SOSTDC1, ROBO4, ITGB3, MPL, OR2M4, DEFB1, THBS4, SLC51B, CGNL1, HBG2, CTSG, PLAT, TLE1, MYH10, ANXA8, AQP1, KLK1, LRRC32, PPBP, CCL18, ART3, CALB2, SRGAP1, IRX6, WSCD1, LIF, OGDHL, RET, FUT1, AP1S3, RASSF4, GOLGA8M, PGBD5, SOFU1, MPIG6B, LHX2, TIPE3, MS4A6A, PI15, VWF, KALRN, PENK, LAG3, KCNN2, C1orf116, ITGB6, CACNA2D2, GRAPL, CHRNA6, ZNF835, NRP2, TDO2, RAB6B, CAMSAP2, CES1, PEAR1, RNASE2, ROBO1, SLITRK6, SHANK3, NANOG, OR2B11, CLEC4G, SCG2, KCNC3, MYCT1, GP9, SLC22A17, IL7, GJA5, CAVIN2, ELOVL3, LPAR5, TMEM200A, IFIT1, COL8A2, RHAG, PHACTR3, HLF, SERPINI1, DNAJC6, CNTN5, GLYATL1, NGB, RSPH1, CR1L, BRINP2, MFSD2A, SLC25A27, MT1F, MEIS2, PPP2R2C, NSG2, TSPAN15, DRD5, ADAMTS2, DKK1, PLCH2, POF1B, SELP, MYH7, ITGA2B, FHL2, TMEM40, TAFA5, FAM110B, TP53INP2, SORCS2, SERINC2, KLRG2, MARVELD2, SLC1A3, RGS9, C6orf141, LY6G6F, CLCN4, GJA4, DNAH8, DNAJC5B, MRAS, FGD5, ASTN1, OLAH, AVPR1B, CLEC2L, CSPG4, RD3, SLC35D3, HMSD, DTNA, DMRT1, PRTG, AOAH, TIMD4, HPGD, CACNA2D4, PDGFB, SBK2, C12orf42, SLC4A3, CHST8, GCNT4, RUNX1T1, CXCL3, CD226, SGIP1, OR2AK2, TUBAL3, OR2M3, COL6A3, TLDC2, FZD3, KCNK10, NFIB, PLAG1, SYT6, MAP1LC3A, CDCP1, SEC14L6, TRPM4, CLIC2, ITGB4, TDRD15, TUBB1, RYR2, GPC4, MARCHF4, MYBPH, PLOD2, SLC28A3, RSAD2, SLC10A2, RASEF, CAV1, CPEB1, UBASH3A, MYOC, ENTREP1, TNIK, MSC, PLBD1, PF4, F3, TMEM170B, UGT3A2, CCDC68, IL13RA1, CMTM5, TEK, MPDZ, FAM151B, MRAP2, ALDH1A1, GYPE, SERPINE2, LILRA4, CCR4, CCDC42, MRGPRF, NRG4, TRPV6, OR51B5, GAD1, C2orf66, EDN3, SAXO5, PLA2G2C, TGM5, SRGN, FOXA3, CKB, DTX4, NTRK3, OR2L5, EXOC3L4, F2RL3, KIF5A, SCN3A, TC2N, LEP, CLEC4C, COL15A1, PLXNB3, CLTCL1, THSD7A, ADRA2C, MAN1A1, MAOB, CIMAP1C, ZFPM2, MFAP2, ZDBF2, FUT6, OR2L2, CPM, FGF10, COL14A1, FEZ1, PRSS23, SPX, COL6A5, GP5, C2, CD274, SERPINB10, NAP1L3, CYP46A1, MTMR11, PBX1, CCL23, MS4A4E, BIK, CPS1, KLF4, MMP28, ASS1, MAB21L2, TRIM40, BTC, FAM20C, PCYT1B, FGF12, VAT1L, CCL20, USP44
